Paper: PMC9651921
Gene lists read by software from the paper's tables and supplementary files (Rummagene). Names were converted to human gene symbols, whatever the organism studied; row order is not kept.

Column: DataSheet2.docx-2-Gene
Caption: Click here for additional data file
Genes (23): GDNF, RPL13A, PRPH, NGFR, ACTA2, CHRM3, HOXB3, VIP, NTRK1, ASCL1, NTF3, EDNRB, NGF, TH, HOXB5, SDHA, TUBB3, NTF4, NOS1, NTRK2, BDNF, PAX3, PAX6
